Paper: PMC5653430
Gene lists read by software from the paper's tables and supplementary files (Rummagene). Names were converted to human gene symbols, whatever the organism studied; row order is not kept.

Column: v1.xml-Table_1-Antibody
Genes (5): CD86, CNP, DCX, GFAP, MRC1
